Paper: PMC11877765
Gene lists read by software from the paper's tables and supplementary files (Rummagene). Names were converted to human gene symbols, whatever the organism studied; row order is not kept.

Column: 40104_2025_1152_MOESM1_ESM.xlsx-Table_S13-Unnamed_2
Genes (547): A2ML1 AAK1 ABCA13 ABCA4 ABCB11 ABCC6 ABCF1 ADAMTS5 ADAMTS9 ADAMTSL3 ADAR ADD2 ADGB ADGRF5 ADGRV1 AFF2 AFTPH AGBL2 AGRN AGTPBP1 AHCY AHCYL2 AKAP6 AKAP9 ALMS1 ALS2 AMMECR1 ANKHD1 ANKIB1 ANKRD35 ANKS6 APOE ARHGAP25 ARHGEF12 ARHGEF15 ARHGEF5 ARID4A ARMC2 ARMCX4 ARMH4 ASTN1 ATAD2 ATMIN ATP11C ATP1B4 ATP6V1C1 ATP9B ATXN10 ATXN1L BACH1 BACH2 BAZ2A BDP1 BICDL1 BICRAL BIRC6 BLTP2 BMAL2 BRCA2 BRWD1 BSN CARMIL2 CASP8AP2 CATSPERB CCDC141 CCDC149 CCDC88A CCNG1 CCT4 CD80 CDAN1 CDH13 CDH20 CDH23 CDK14 CDK18 CELSR2 CENPF CEP128 CEP162 CEP192 CEP295 CEP350 CEP89 CEP97 CFAP206 CFAP57 CHD8 CHD9 CHDH CHL1 CHSY3 CIC CLCA2 CLCN1 CLEC4A CLK3 CNNM1 COG3 COL14A1 COL4A6 COMP CPA3 CPAMD8 CRCP CROCC2 CRTAM CRY1 CRYBG3 CTSF CUL2 CUL7 CUX1 DCK DCTN1 DCTN4 DDX55 DENND4C DHRS7 DHRS9 DHX32 DHX9 DICER1 DIS3L2 DLST DMD DMGDH DMXL1 DMXL2 DNAH10 DNAH11 DNAH12 DNAH14 DNAH2 DNAH3 DNAH5 DNAH6 DNAH7 DNAH8 DNAH9 DNAJC13 DNAJC21 DNM1 DNM2 DNTTIP1 DPP9 DPY19L4 DSG1 DST DVL3 DYNC1H1 DZIP1 E2F1 ECM2 EDC4 EHBP1 EIF3CL ELP1 EML3 EPB41 EPHA6 ESPL1 EVC2 FAAH FAM111B FAM13A FAM78A FARSB FAT2 FAT3 FAT4 FBXL17 FBXL5 FCRL5 FER1L6 FES FLII FLNA FLNC FN1 FRAS1 FREM2 FRYL FSIP2 FTH1 GAB1 GART GCNT7 GEMIN4 GLTPD2 GNPTAB GON4L GPD1L GPLD1 GPN1 GPR15 GPR155 GPR37 GRIA2 GRID2 GSDME HARS1 HBB HDC HEATR6 HECTD1 HECTD4 HERC2 HIVEP2 HMCN1 HMGXB3 HNRNPL HTR1E IFT172 IL1B IL2RB INO80 IPO7 IRAG1 ITIH1 ITPRID1 JADE1 JHY KCNH5 KCNH7 KDM2A KDM3B KDM5A KDM5C KIAA0586 KIAA1614 KIF15 KIF26B KIF2A KIF5C KIFBP KLB KLHL13 KLHL3 KMT2A KMT5B LAMA4 LAMB2 LAMC2 LARP4 LHFPL4 LNX1 LRBA LRIG1 LRP2 LRP4 LRP5 LRP6 LRRK2 LRRTM3 LUZP2 LYST MACF1 MADD MAML2 MANBA MAP2 MAP3K12 MAP3K14 MAPK8IP2 MAST2 MAST4 MATCAP2 MBD5 MCCC1 MCF2L2 MCHR2 MCM9 MDN1 MECOM MED12 MED12L MGA MGAM2 MINDY2 MMP27 MMP28 MMS22L MNMIP1 MPDZ MRC1 MRM3 MROH2B MROH8 MT-CO1 MT-ND5 MTMR3 MX2 MYBBP1A MYCBPAP MYH13 MYH3 MYO1F MYO5A MYO6 MYO7A MYOF MYOM2 MYRIP NAA16 NACC2 NASP NCKAP1L NEB NEK1 NFE2 NFE2L2 NIN NLGN1 NLRP5 NOD1 NOD2 NOL8 NOTCH2 NPAS4 NPC1L1 NSD1 NTRK2 NUMA1 NUP133 NUP155 NUP58 NUP98 NUTM1 NYNRIN OAS2 ODAD2 OTOF OTUD4 PAK3 PALB2 PBLD PCDH15 PCDHAC2 PCDHGB4 PCLO PCNT PCNX1 PDE3B PDE6B PDGFRA PDHX PEAK3 PERM1 PEX16 PHACTR4 PHTF1 PIBF1 PIF1 PIKFYVE PIWIL2 PKD1L3 PKD2 PKHD1L1 PKNOX1 PLCD4 PLCE1 PLD5 PLEC PLEKHG4 PLXNB1 PNPLA8 POLK POLR1A POLR3B PPARGC1A PPIL2 PPP1R12A PPP1R21 PPRC1 PPWD1 PRDX1 PRELID3B PREX2 PRKACA PRKDC PRPF38B PRPF8 PRR14L PRRC2C PSME4 PTPN13 PTPN14 PTPN4 PTPRE PTPRF PTPRZ1 PWWP2A RAB3GAP2 RABEP1 RABGAP1L RANBP2 RAPH1 RASGRF1 RASGRF2 RASIP1 RASSF4 RBL1 RELA RESF1 RFC1 RGP1 RHBG RHOT1 RINT1 RIPK3 ROCK2 RPS6KB2 RSKR RSPH3 RTCA RYR2 SACS SCAPER SCN11A SCRIB SDCCAG8 SEMA6A SEMA6D SEPTIN4 SERBP1 SERPINA1 SFMBT1 SH3TC2 SIPA1L1 SIRAL1 SIX4 SKIL SLC13A1 SLC25A41 SLC25A51 SLC28A1 SLC2A9 SLC30A4 SLC35B3 SLC38A11 SLC39A10 SLC39A12 SLC7A3 SLC8A1 SMARCAD1 SMG1 SMTN SMYD3 SNRPA1 SORBS1 SPEG SPG11 SPTA1 SPTBN2 SRRT ST8SIA2 STON2 SUGCT SULF1 SUN1 SUSD1 SWT1 SYNE2 SYNM TACC2 TAF2 TANK TARBP1 TAS1R1 TCHHL1 TCP11L2 TCTN2 TEC TECPR2 TECTA TEP1 TESK2 TEX55 TFAP2A THOC6 TICRR TIE1 TJP2 TJP3 TLR4 TLR6 TMEM131 TMEM45B TMT1A TNR TNRC18 TNRC6A TNRC6B TNS1 TNXB TOGARAM1 TPCN2 TRIM24 TRIM65 TRPC4AP TSNARE1 TTC27 TXNDC16 UBE2O UBE4B UBR2 UBR4 UFD1 UHRF2 UNC80 URB1 USH2A USP34 UTRN VAPB VCAN VDAC2 VPS13B VPS13C VPS13D WDFY4 WDR44 WDR64 WDR74 WDR87 WWP1 XRCC4 XRCC5 XRN1 YEATS2 ZAN ZBTB39 ZBTB40 ZFAND2B ZFP82 ZFYVE26 ZFYVE9 ZMIZ2 ZMYM2 ZMYND12 ZMYND8 ZNF214 ZNF318 ZNF385C ZNF628 ZRANB1
